Gene lists read by software from the paper's tables and supplementary files (Rummagene). Names were converted to human gene symbols, whatever the organism studied; row order is not kept.

Genes (1985): MRPL47, GTPBP6, BCL2L10, CPOX, CCM2, LETMD1, MAPK12, FBXW7, CCDC51, TIGAR, ACOT2, PMAIP1, STOML2, AGPAT4, FATE1, BNIP1, COX7B2, NENF, TXN2, ARMCX1, ENDOG, UBE2D3, DBT, OXA1L, MFF, MUL1, YWHAH, NIPSNAP3B, NIPSNAP1, PRDX2, SUCLA2, DNAJC15, AZIN2, SFXN5, DAOA, TRIT1, SIRT1, HKDC1, PDE12, HIP1R, MRPL18, FTMT, CASP4, CNP, LIG3, MTRFR, CEND1, AGPS, INF2, TRAF6, MRPS6, VDAC1, TGS1, TLR7, MAOA, ABCD3, TMEM143, TBL1X, ATG5, TMEM70, FXN, ATP7B, GABPA, PTPN1, TRAK2, MTPAP, SOX4, CYBA, COMTD1, SLC25A5, PARP9, PDK3, NDUFC1, TK2, AGTPBP1, ACOT13, MLYCD, GNRH1, UQCC4, COXFA4L2, TRIAP1, TXNRD2, GABARAP, BAD, KANK2, PIP5KL1, SLC9A1, NME4, VRK2, TPPP, LIPT2, MAP2K2, S1PR4, TIMM9, SLC4A5, VPS11, PCK2, MMADHC, ALKBH7, TREM2, LRRC59, SPATA20, C5orf63, PRELID1, STOM, PACS2, ELK1, FAM110B, HTATIP2, PINX1, VPS35, PRORP, GK, AIP, XPC, BCL2L1, MRPL30, LIPF, CASP7, ERCC6L2, BNIP3L, KYAT3, SPTLC2, MPG, PDP2, MTM1, ALDH1B1, HTRA2, PAGE4, MRPL21, FGR, DHRS13, ERBB4, CKMT1A, ACAA1, MRPS33, YRDC, STAT2, HSD3B2, TYMP, MRPL24, NFKB2, SHMT2, ERAL1, ACAT2, OXR1, FADS1, ISCA2, ACE, SURF1, MIGA1, CCN6, FOXO1, ATG9B, ACSS3, RNASET2, SLC25A37, SACS, MAP1LC3B, MMAB, ALDH4A1, FPGS, TLR3, SPATA18, MTHFD1L, DNA2, TNFSF10, ATP13A2, NAGS, MRPL19, GCDH, ME2, PI4KB, DHX30, LRRC10, POU5F1B, ISCU, ATP7A, DDHD2, TRAP1, MAVS, C10orf67, TOMM6, MICU3, UQCRC2, ASS1, MTARC1, TMEM14C, UNG, RECQL4, NPEPPS, ADPRS, ATP5ME, CPT1C, SAE1, GSK3B, DNAJC11, G6PD, NDUFA8, TERT, ME1, MRPL48, ADH5, HIGD2A, TIMCC, THOP1, COQ4, ATG7, MICU1, C6orf136, ADCY10, SLC25A6, AMMECR1, SAMM50, OAT, SMARCD3, ARL6IP5, COA7, RNF185, DHRS7B, NCOA2, NUDT19, NDUFS6, OTC, ATG12, CRAT, FAM124B, RPS6KB1, SLC25A12, SNN, TRMT10A, NDUFA5, EPHA4, ATP2A1, IFI27L2, TOMM40, ABCG1, TWNK, SERHL2, STARD13, DDX21, POLG, SPNS1, SOX10, NAIF1, PLA2G2A, GABARAPL1, CBR4, GLYATL2, AIFM3, COX6B2, ABCA9, TMEM205, SLC25A13, TXNRD1, ALDH18A1, CCL27, ACADM, NDUFAF2, SORD, MRPS23, CASP2, TRMT61B, DMPK, GLYATL1B, SLC27A1, IFIH1, PPOX, SDHAF4, MRPL43, CKMT1B, ARAF, ABHD11, BID, DNAJC28, FLVCR1, ATP5MC3, WDR93, MARK2, SIRT3, BHLHA15, MTIF3, WDR35, ATP5IF1, NDUFS1, RANBP2, AQP8, TOMM70, ATP5MJ, IL6, MMAA, MRM2, ARL2BP, MRPL37, ILF3, GPAM, TUFM, TP63, MTG1, LYPLAL1, COQ8B, PLSCR3, AURKAIP1, CYP27B1, GARS1, MICU2, PECR, SLC25A53, PHYH, SESN2, ALDH5A1, HSDL1, LGALS3, ABCE1, NDUFS2, MTFR1, AP3B1, DNAJA3, PDPN, MGST3, HPDL, AGK, NDRG4, EARS2, TMEM14A, MT-ND3, THNSL1, GRPEL2, CASP14, MRPL14, NR1D1, MMP1, ADORA2A, DNM2, KMO, ZBED3, HINT1, CPS1, DNAJC19, RAB3A, SDHD, MRPL49, DIP2A, ALDH6A1, HSPA9, METTL4, DLD, TOMM20L, COQ9, MRPL41, HSD17B10, ADAP2, GLUD2, DCN, TLE6, PUS1, HTT, PRXL2A, APH1A, CLIC1, PYCR2, DISC1, FZD9, MRPS12, HIGD1C, UQCR10, AKT1, ANGEL2, ARGLU1, TTN, DDAH2, TIMM8A, COX8A, PPIF, AMBRA1, MT-ND2, CAMK2A, MT-ND6, ACAA2, GLOD4, EFHD1, CYP27A1, COA8, ARMCX6, HIGD1B, AKR1B15, MRPS24, PCBD2, MIX23, PTCD2, PDHA1, TOMM40L, TUSC3, NR4A1, ISOC2, BAP1, OGT, PDZD8, SCP2, RMDN2, GATC, PRKCE, METTL8, RPS27A, EXD2, LDHB, BIK, MTRF1L, ACE2, TEX10, HSD17B8, CAMKMT, VAT1, NDUFA12, MACROD1, CALM1, OLFM4, BDH1, TMPRSS2, SPATA19, MRPS25, ETFB, EPHX2, PARK7, IMMT, PRDX4, TP73, RCC1L, IDE, RDH14, ARRB2, NCOA6, PDP1, ARF5, HIBADH, MRPL1, MTHFD2L, COX14, NIPSNAP2, HSPA4, UBA1, ACAD11, CYP1B1, L2HGDH, RB1, SLC25A11, CFAP410, NOX4, MTX1, PMPCA, DCAKD, BCL2A1, URI1, BDNF, SUPV3L1, ATP5MK, MAPK3, SFXN1, TNFRSF1A, PNKD, CIAPIN1, IVD, ACADL, FMC1, GTPBP8, GGCT, LYRM9, SLC25A1, MCUR1, RHBDD1, CYP11B2, HSD17B12, TMEM102, SNAP29, FASTKD1, ACOT7, DELE1, ACAD10, SLC25A19, BCL2L13, RAC2, MRPL42, MT-ND5, PPARGC1A, PPP1CC, MRPL34, CYB5A, IRF3, BRI3BP, LARS2, COX16, CARM1, PDHA2, RNF31, PRELID3A, COA5, NT5DC2, TBL1XR1, CERT1, MIEF1, FASTKD3, SDHB, NDUFAF3, ETFBKMT, TRIM31, PIN1, PANK2, NUBPL, NDUFAF5, GNPAT, RPIA, PDHX, ACSS2, MPC1, RSAD2, CLPX, SDHAF3, NMT1, NIPSNAP3A, CCNB1, CSNK2A2, PARS2, RHOT1, PDPR, SLC35F6, LTAP1, GPT2, HIGD2B, DUSP18, PSMB4, MRPS30, ACAD9, REEP1, FARS2, PPP2CB, ABCB10, SLC25A27, ETNPPL, MSRA, TAT, SYBU, GJA1, CCDC127, NUDT9, EYA2, MPST, DMAC2, STYXL1, HJURP, AUH, RNF5, NME6, GPER1, COX4I2, CHKB, PGR, DND1, ACSL3, QTRT2, COX6A2, COX7C, USP36, FOXRED1, RHOT2, ATAD3B, PPARGC1B, MTCH2, COX7A2, MCAT, MT-ND1, IFIT3, NDUFAF4, SECISBP2, TRIM14, TNRC18, C19orf12, PRIMPOL, CSKMT, RDH13, NDUFS5, COX6B1, TDRKH, MT-ATP8, CARD19, CXADR, NDUFB1, ABCD1, GSR, CMC2, PLA2G6, MCUB, MTFP1, LEPROT, ATPSCKMT, PPP2R3C, MT-CYB, NTHL1, WIPI1, BLID, NDUFAF6, HSD3B1, NOL7, CAV2, FAM185A, MRPS18A, CA5A, AK4, OXLD1, UBE2J2, TRMT1, TCAIM, MTFR1L, ARG1, MPC1L, MRM1, NDUFB4, ULK1, DLAT, LYRM1, ATG14, TMX2, MOCS1, MRPL35, TIMM10B, MRPL23, ARMCX2, MSTO1, NDUFAF7, RAB29, PABPC5, UQCRB, ABHD6, CNR1, TSFM, OXCT2, UQCRC1, MIMS2, RAB24, CLUH, GTPBP3, PCCA, CRTC3, GOLPH3, DCAF8, PRKAA1, MIEF2, HEBP1, PLA2G4B, ACSBG2, CDC37, NAXE, MRPS9, COXFA4L3, TACO1, GPS2, STOX1, MRPL20, GPD2, MYL10, SLC11A2, POLDIP2, CIDEB, ALAS2, TFAP2C, HMGCS2, DHFR2, TMEM14B, ACBD3, TMEM11, STX17, CYB5B, GTPBP10, MFN1, PIF1, LYN, C9orf72, PYROXD2, JUN, RIGI, ACSM4, PLN, ACBD6, TFAM, SLC25A23, UQCC1, NAXD, PGAM5, GPX1, VAMP1, GYG1, MAPT, ATG3, MRPL45, ATP5PO, RAB40AL, IDH3G, ADCK2, UCP3, TRMT5, FEN1, ACBD7, SEPTIN4, DAO, NDUFV2, NDUFB5, OPTN, FKBP10, BSG, TRAF3IP3, SLC8A3, TIMM21, ACOT9, POLRMT, CHCHD4, AASS, CAV3, PMPCB, KAT2A, SPIRE1, HADHA, PPP3CA, CYRIB, GSTP1, NDUFB2, MTUS1, CCK, ENY2, TARDBP, PARL, GOT2, CAMKK2, NFU1, PINK1, SFXN4, SPG7, OPRD1, PYCARD, XPNPEP3, STK11, HDHD3, NDUFA9, NGDN, LETM1, MRPL50, MRPS27, NDUFB6, NDUFAB1, VPS13A, TDRD7, BOLA1, NIF3L1, SREBF2, SLC25A24, CYP2U1, SYNJ2BP, SNPH, NDUFA2, ENOSF1, NRGN, MCEE, TFB1M, HMGN5, COQ5, HSPA13, PRSS35, MFN2, MAP1B, IMMP2L, NDUFC2, TBK1, DNMT1, RAP1GDS1, TRMT10C, DCPS, DARS2, NUDT13, ANXA1, FASTKD2, P2RY1, MRPS10, PFDN2, CISD2, PPP6C, METAP1D, MOBP, MTIF2, SARM1, FOXO3, GUK1, DCK, JTB, ACSM2A, SDR39U1, MRPL39, GLS2, GNE, MCCC2, GPN1, TFAP4, SLC25A15, TGM2, MRPL28, SMDT1, LONP1, DDX1, CDK5, SNCA, CCDC90B, ANK2, FASN, AK3, COA6, HTD2, MRPL9, PPP2R2B, MRPS2, PRDX3, STING1, GLUL, COA3, DGAT2, HOGA1, MALSU1, MARS2, WDR26, PRKAG2, CPT1A, TP53BP2, PRKN, NDUFAF1, FUS, CYB5R3, ECHS1, SIRT4, ALDH1L1, UBIAD1, VWA8, DUSP21, CDC25C, PRKAA2, YWHAE, PGS1, TMEM135, MRPL53, GRAMD4, PPM1E, SLC25A28, TTC19, CREBBP, BLOC1S2, FKBP4, ACOT1, HEBP2, PM20D1, CIDEA, PPP2R1A, MID1IP1, UCP2, PDF, PPTC7, KLC2, ME3, ACSM1, POLG2, RAD51C, MTHFD1, DUS2, GABPB1, PRKACA, PET100, MED1, ABAT, SLC25A32, CYP24A1, THG1L, COX15, TARS2, ETFRF1, ACACB, SLC44A1, PNPLA8, PKM, PNPT1, SH3GLB1, CARS2, SLC25A20, BBOX1, CTSL, NSUN4, CA5B, CMC1, RARS2, BRAT1, AGXT, MCCC1, ALKBH3, NSUN3, PGRMC1, DOK7, ARMS2, PRMT6, SYNE2, GATB, GCK, SLC25A30, KIFBP, VDAC3, FTH1, IFI27L1, TIMM23, PCF11, BLOC1S1, METTL5, GBA1, UQCRFS1, DAP3, CYP27C1, C15orf61, MMP2, C10orf88, SLC25A22, LMAN1, MGARP, ASPNAT, MRPL2, SIRT2, FBXL4, MPV17L, SLC25A46, DNM1, NOS3, SLC22A5, FECH, ASAH2, PDE2A, DNAJC5, SND1, TIMMDC1, HAO2, FIS1, NDUFS8, MACC1, PPM1B, GRSF1, VASN, HSDL2, THEM4, AMACR, RPUSD4, MIPEP, STPG1, UBB, KARS1, CHCHD10, COX11, MAP1LC3C, RMDN1, UQCC3, IDH3B, CDS2, PCK1, MISO1, MIMS1, AADAT, ABLIM3, CREB1, PPRC1, MPV17L2, FYN, HARS1, TOP1MT, NIT1, SLC9B2, CPT2, MGST1, AIFM2, PXMP2, NUDT5, AK9, FAHD1, SELENOO, GCAT, ALDH9A1, ABCD2, COQ10B, H6PD, DHTKD1, HDAC3, TRAK1, BCL2L2, FH, BMF, GCKR, DNAJC4, SLC3A1, TIMM23B, USP46, SHC1, HAX1, MTERF4, ABHD8, BAG4, ANTKMT, IRF7, SPHKAP, GPAT2, ATP5PF, SLC25A26, SP140, SLC25A16, BRINP3, ACSF3, ACADVL, PERP, ATP5MF-PTCD1, MTOR, RTN4IP1, RTL10, PARG, CASP8AP2, SLC8A1, PI4K2A, TAMM41, DBI, ECI2, HEATR1, PTPMT1, UROS, GLYAT, HCLS1, SDHAF2, STMP1, SLC2A4, PRODH, AARS1, MAPK8IP1, HAGH, MRPS7, TIMM10, ABCG2, ADCK5, ACADSB, ECH1, PTPN11, HADHB, HIF3A, ATP5MC1, C11orf65, DGUOK, LDHAL6B, UQCR11, COX7A2L, MRPL17, ATP5F1A, ESR2, TUSC2, ATP5MF, GRPEL1, GK5, PISD, MRPL4, DDIT3, PPP2CA, ACSL6, TOMM7, AGBL4, CHDH, MTLN, IMMP1L, PLEKHN1, MRPL58, COX6C, MTRF1, AIFM1, CYCS, AHCYL1, CRY1, HSCB, HCFC1, RMDN3, HLCS, TIMM22, MEF2A, SLC25A14, BCS1L, NCOA1, CLIC4, NOS1, ISCA1, ACSL1, OSGEPL1, COX5B, SLC25A42, KYNU, NGB, MRPL52, MRPS18B, GLRX5, LPIN1, ACAD8, AKAP8, PRDX5, FASTKD4, COX18, RMND1, CAVIN1, MRPS14, PDCD5, MT-ND4L, MPV17, TP53, ALB, NCSTN, MARCHF5, NDUFA6, DEGS1, CREBZF, MRPL16, PRDX6, PLPBP, GUF1, CRYAB, BCO2, HIBCH, NDUFS4, PREPL, FIBP, GLUD1, MAPK8, SCCPDH, SLC25A25, MGME1, ALDH2, CHCHD1, SPART, SCO2, STARD7, CCR7, NRP1, ECSIT, MAN2A1, COQ6, ACSL4, HUWE1, SFXN2, FNIP1, MYO19, WARS2, MMP9, PEX5, KCNJ8, FUNDC2, EP300, TFRC, CGAS, GTF3C4, RNASEH1, SLC25A38, DUT, HK1, MECR, GRHPR, ACP6, ATP5F1C, PRELID3B, FASTKD5, PHYKPL, PTRH2, DNM1L, DIMT1, AFG2A, MRPS17, NUDT2, PCTP, SSBP1, NDUFB9, SIRT7, AMT, MCU, MRPL51, ADCK1, PC, DEPP1, C15orf62, MRPL22, MRPS26, ARID4B, YKT6, CHD9, APEX1, CYP11B1, MSRB3, COMT, RAB5IF, ACOT11, PTCD1, OPA1, FOXK2, SUGCT, MAIP1, NLN, MYH7, ALKBH1, PAM16, GLS, SLC25A4, CRLS1, TMEM65, SLIRP, BOLA3, PEMT, CTTN, USP15, CRYZ, ACACA, TIMM8B, IKBKE, LAP3, NBR1, SLC2A1, ZDHHC8, NT5DC3, UQCC2, SDHC, MT-CO1, PPA2, CYP11A1, CLPP, DNAJA1, JARID2, BCAT2, NOL6, SLC27A3, HAP1, TRMT2B, CYP2D6, WDR81, CRTC1, GFM2, DNAJC30, AGPAT5, COX17, COX5A, DNLZ, SLC25A39, ATF2, RNF186, ANKRD37, OMA1, UQCRQ, ECHDC3, FAHD2A, PPP1R15A, SLC25A48, NECTIN2, BCL2L11, PSEN1, PIGBOS1, AGTR1, MRPL15, GABARAPL2, ALDH1L2, NDUFAF8, NUDT1, DHRS1, IAPP, MAPK10, DHFR, SRC, UBA52, HK2, MXD1, WWOX, IBA57, PLA2G4A, NLRP5, MYOC, VARS2, IRGM, TOMM5, GFER, AARS2, OGG1, HSP90AA1, MRPS5, RIPK1, NDUFB8, FANCG, CTNS, RBFA, SLC25A36, TRNT1, PLAUR, KGD4, G0S2, BAK1, MICOS10, PEX11B, FDX1, ABCB6, MRPL11, TRUB1, TSPO, MAP1S, METTL15, CROT, SIRT5, FUNDC1, MRPL38, ARSB, NDUFA10, D2HGDH, AVP, SLC25A43, SFXN3, NDUFS7, MCCD1, CYC1, MRPL12, TIMM17A, MTRES1, ATPAF1, HYKK, COA4, MARK1, MRPS11, PDSS1, CWC15, MLXIP, ADAM28, NOC3L, RB1CC1, NOL3, MYEF2, HIF1A, HIGD1A, ATG13, MAPK1, NRF1, MX2, ATP5F1D, SLC25A34, IQCN, DHRS2, PYCR1, GPAA1, UXT, SHARPIN, SLC25A44, NOS1AP, MRPS18C, QARS1, SPAST, TOMM34, ABCF2, SLC25A10, ALAS1, YARS2, COL7A1, NEB, SLC25A40, COX7A1, EXOG, MMUT, CAPN1, PNKP, ASB9, PET117, LRPPRC, TFDP2, UBL4B, ACOD1, PPP3R1, CEBPA, METTL17, RAB11FIP3, NDUFB3, MRPS21, PLA2G4C, PITRM1, FABP1, BPHL, TIMM50, OGDHL, ALOX12, NME1, CYP1A1, COX8C, POLR1G, HIVEP1, ZMIZ2, BAG5, SLC22A4, GOT1, PTS, RRM2B, QRSL1, CLU, HK3, WDR45B, CASP3, PUSL1, MICALL2, NDUFA13, PLIN5, NDUFA1, CASP9, SDSL, MRRF, ANXA6, APEX2, ARMC1, SQSTM1, ZBTB6, SOD1, ALDH3A2, SLC25A3, AKAP10, OGDH, MAP2K1, RSAD1, NFS1, MRPS35, HAUS3, CASP8, YME1L1, ALDH7A1, SNAP23, RNASEL, POU5F1, NDUFA7, TICAM1, POLB, MAP1LC3B2, PRKAB1, KRAS, OSBPL1A, RAB38, DCXR, MRPL32, YJEFN3, BRD8, ACSM6, TMBIM6, FASTK, ATG2A, HINT2, PPARA, MTX3, TXNRD3, BCAT1, MYOM2, NDUFB11, POLQ, FLCN, CAPN10, BCKDHB, YWHAG, PDK2, APOOL, SMURF1, MTO1, CAPN2, IGF1, RPS3, OXCT1, EHHADH, KIF1B, MRPS31, GATD3, GSK3A, ACSS1, RHOU, TMLHE, UBE2L3, CRTC2, HS1BP3, COX10, DHX36, AKT2, ATP5MGL, MT-CO3, ABHD10, UBC, HCCS, SARS2, BAX, SLC25A47, NFKB1, P2RY12, RUMY1, DTYMK, SFN, SMIM20, YBEY, ATG4D, ACSF2, MYCBP, CASP1, FDXR, RAB32, NDUFV1, C14orf119, OPA3, SLC25A51, PUS10, CHCHD7, GATM, NOA1, ERN1, NDUFV3, VPS13D, CEBPZOS, NR3C1, ACTR10, NDUFC2-KCTD14, IREB2, MTFR2, RNF41, IDH2, HINT3, NLRX1, HMGCL, AKR1B10, CREB3L4, ATP5PB, RIDA, ARL2, MRPL40, RELA, HMGA1, CDK5RAP1, TEFM, KDR, KLK6, TIMM17B, CAT, TRAF3, IFI6, IFIT2, UQCC6, PNPO, GIT1, CABS1, CASQ1, PFDN4, DMAC2L, ETFA, LIG1, BCAP31, SPR, GSTZ1, GSTK1, CHPF, PSEN2, ATP23, PIN4, GLYCTK, YWHAQ, SQOR, SLC34A1, SOD2, CCAR2, COQ3, TFB2M, TMEM126B, SDHAF1, TOP3A, NDUFA3, MTCH1, PID1, OCIAD2, ETHE1, MRPS28, DDX28, RPUSD3, MRPS22, NUDT6, CIBAR1, PCCB, RNF122, MSRB2, SLC25A35, FDPS, ACLY, ATP5MG, HDAC6, TMEM177, NTSR1, CHCHD5, SPHK2, FLAD1, GLYATL1, UCP1, C1QBP, LETM2, SUOX, ABCB8, IDH3A, MCRIP2, LDHD, ROMO1, TRIM39, MTERF1, SLC25A18, RAB11FIP5, TMEM186, PRKAB2, HSPA5, HGF, ADHFE1, IARS2, UBL5, MT-ND4, FHIT, UQCRH, ATCAY, CYP2D7, SP1, XRCC3, TSTD1, HSP90AB1, SGK1, TMEM71, DMGDH, DNM3, HSPE1, GIMAP8, HSPA1B, ESRRA, FAM162A, MEF2C, SLC25A21, MYG1, HRK, ZNF217, MRPL33, DECR1, MAFF, NT5M, MAPK14, SH3BP5, NARS2, SLC8B1, FBXO7, CDK1, SPRYD4, NADK2, NDUFB7, ECHDC1, ABCB7, ATAD1, KYAT1, RACK1, NNT, BCL2, TMEM8B, MIGA2, HELZ2, NOCT, ABL1, LACTB, GHITM, BECN1, AGTR2, MRPL10, CYP2E1, MTG2, IDH1, DYNLL1, SLC39A8, MOAP1, PTGES2, ACSM5, CS, HADH, CISD1, GZMB, CMC4, SRI, ACOT12, GCLM, ATAD3C, ATP5PD, PRKAG3, MTARC2, ATG2B, AFG3L2, CHCHD3, ELAVL1, MAP1LC3A, MX1, PICK1, PHB1, TOMM22, ARIH2, QTRT1, SIAH3, MRPL36, OCIAD1, BNIP3, SLC25A45, PERM1, CFAP91, BCKDHA, EPAS1, FEZ1, PPM1K, MRPS15, ATAD3A, BBC3, RAF1, DDHD1, SPATA7, MRPL13, QDPR, PDSS2, COQ2, SLC25A29, ARMCX3, LYPLA1, ATXN3, CAMK4, NOX1, MRPL57, MUTYH, ACSM2B, RXRA, VCP, ABHD4, BCKDK, ACCS, WIPI2, AFG1L, OXNAD1, TOMM20, ARG2, ELAC2, ELK3, AGXT2, WDR45, GADD45GIP1, COQ7, CALM3, CHPT1, CTSK, NMNAT3, TXNIP, MRPL44, PNPLA4, MTHFS, SDHA, NME2, FDX2, LACTB2, MRPS34, AK2, KCNJ11, CLYBL, HSPD1, PSMD10, MRS2, AKR7A2, LIPT1, SREBF1, GLDC, NME3, ECI1, NDUFB10, COX6A1, CISD3, CPNE3, CPT1B, E2F1, RFK, TRUB2, PDK4, MCL1, PAK5, ECHDC2, NACC2, P4HA1, CBR3, COA1, SERAC1, MT-ATP6, MTFMT, RPS6KA6, DCTPP1, AIM2, NSUN2, SLC19A3, OAS1, HSD17B4, HSPA1A, BOK, DDX6, AGMAT, NEU4, TH, CAPRIN2, MTERF3, MRPL54, THRSP, SETD9, MPC2, MRPL3, MEF2D, MAOB, COASY, NGRN, SLC25A33, AKT3, GFM1, NDUFA11, WASF1, SLC25A2, TSC2, DDIT4, BAG3, ACAT1, ETFDH, YWHAB, NOD2, ACADS, CYB5R1, IDI1, GLYATL3, GPX4, ABHD5, PARP1, VPS13C, MDH1, TRMU, DHODH, CYBB, APOO, GK2, PLGRKT, RAD51, TP53AIP1, PRKCD, DYNLT1, ACO1, LRRK1, BTD, TCL1A, RGS2, C2orf69, VHL, NCBP1, SLC25A41, ZNF205, SUCLG2, COX20, DGLUCY, PPP3CC, SCO1, TFDP1, PLD6, HARS2, THEM5, IL1B, TMEM126A, MTX2, ATP5MC2, GDAP1, NAMPT, TIMM44, GCSH, LYRM4, LYRM2, VDAC2, SMIM8, MAPK9, STARD3, MLLT11, NUDT8, CKMT2, PRELID2, ADSS2, ACSM3, MYH14, SLC30A9, COXFA4, BCLAF3, USP30, NDUFS3, TCHP, SLC25A52, DLGAP5, COQ10A, DLST, HDHD5, TRMT10B, XAF1, PLA2G4F, ZFYVE1, NEFL, ACSL5, YWHAZ, ZDHHC6, CLN8, TIMM13, PPP1R13B, DHX32, MRPL46, SLIT3, ARMC10, MAPK11, PAICS, C8orf82, PTGR3, CHCHD2, ATG9A, SDS, SUCLG1, COX4I1, NDFIP2, PTRH1, SLC25A31, COX7B, REXO2, AKAP1, OXSM, DIABLO, USP48, NCOR1, COX19, MTHFD2, MT-CO2, PTCD3, LIAS, HEMK1, FKBP8, CMPK2, LRRK2, PRODH2, LYRM7, GLRX2, SARDH, ACO2, NAPG, CHCHD6, PRKAG1, PXMP4, PDK1, MDH2, NIT2, IFI27, SMCP, MRPL27, PTEN, HSPA1L, CEP89, PHB2, COQ8A, PRKCA, CLPB, PDHB, HPS4, MRPS16, STAR, ATP5F1E, MTERF2, TIMM29, NRDC, NMNAT2, ATPAF2, DMAC1, MRM3, PYURF, STAP1, SLC44A2, MRPL55, MICOS13, TYMS, TSPOAP1, UQCRHL, FZD5, TST, RNF144B, DHRS4, STXBP1, ATP5F1B
Column: Table1.xlsx-table_S1-Supplementary_Table_1_List_of_2030_mitochondria_x001e_related_genes_MRGs

Genes (401): FGL2, F13A1, TLR2, C12orf57, HSDL2, PYGL, CDR2, TRIM58, CTSG, NELL2, IFI44L, MMP9, CEBPD, SIRPB1, PLEKHA1, ANKRD22, OCIAD2, VCL, LRRFIP1, HBE1, RPS2, CORO1C, ICOS, ADGRG3, MANSC1, E2F3, PDLIM7, PCSK7, MFGE8, LIME1, SESN3, APRT, HIGD2A, SNRK, B3GNT5, SIPA1L2, SNX10, H2AC20, IQGAP1, DNAJA3, TLN1, ARHGAP9, CD163, ROPN1L, CSTA, IGF2R, PCNX1, USP15, GYG1, SH3GLB1, MT1X, EIF2AK2, TNS1, CRIP2, SDCBP, YY1, PGLYRP1, LCN2, IFI27, CYRIB, IL32, REPS2, TLE4, LRG1, MAP3K2, GPR160, MFSD1, H2BC21, BCL2A1, SORL1, FNBP4, RGS18, GNAI3, IFIT2, RPAIN, ICAM2, CREG1, LEF1, TLR4, FOS, PKN2, PASK, LDHB, CD79B, CD8B, APOBEC3A, CHSY1, MYH9, SLC2A3, BCL11B, THBS1, KLHL3, RAB31, DUSP1, CPD, ZFP36L1, KBTBD7, GCA, TM9SF2, RGS2, ALOX5, FBL, ID3, SLC2A11, MEGF9, IFITM3, CCBE1, CD6, MCEMP1, CRISPLD2, EPSTI1, GNS, MINDY1, C5AR1, SRPK1, LILRB2, RAD21, C19orf12, STX11, LILRB3, BANF1, NCOA1, IRAK3, RRAGD, CTBS, RPS23, PTPRCAP, KLHL8, DYSF, RBP7, NFIL3, VNN1, ITGB7, PTGS2, TENT5C, AQP9, TCN1, PLEKHF1, CD247, IRS2, ANTXR2, BACC1, PANX2, MYL4, DPYD, RAB33B, ITK, SNURF, ALDH1A1, OLFM4, MAFB, FLT3LG, CLIP1, FOLR3, CCPG1, FCGR3A, VASP, MXD1, PAK2, TMEM91, DOCK8, ANKRD33, CEACAM6, HMGB2, USP10, TNFSF10, CTNNA1, TRIB1, PPBP, LGALS3, BCAS4, LTB, ABHD5, ITPR3, ENTR1, OLIG2, HECW2, CD2, ITGAM, B4GALT5, ZNF337, DEXI, TAOK1, CYP1B1, CFAP74, SLC49A4, PPP2R3C, KLHL2, SPOCK2, MARCKS, HSPA1A, LHFPL2, KRT10, FECH, ATP6V1A, S100P, SUSD3, H4C8, CD96, CLEC4D, RPS4X, HBM, IFNGR1, SLC25A42, RASSF2, LMNB1, TNFSF13B, NUMB, SERINC1, CD79A, CNTNAP2, NOP53, H4C3, SNRPF, AXIN2, KIAA0319L, RNASEL, TLR1, CYBRD1, RALBP1, FCMR, FKBP5, ANP32A, DAAM2, KCTD12, SLC22A4, GNLY, CD3E, PDK4, PRAM1, NT5C2, SLC16A3, TPST1, IL18R1, ANXA3, XRCC2, RAB8B, PLSCR1, NDST1, CAMP, CUTA, KPNB1, CHST13, ADM, ELOVL5, DCP2, CAPZA2, CCR7, SLC2A14, IL7R, PPP3CC, CTSZ, CLEC4E, MGAM, SYNJ1, RIOK3, HDAC4, DPYSL5, MME, HAL, ABCA1, CREBBP, MAL, CTSS, GAB2, S100A11, XK, CAVIN2, IGF2BP2, CXCL16, NOSIP, PAXX, VNN2, BIRC2, VPREB3, ALPK1, ETS2, CD58, STAG2, C3AR1, LILRA3, HLA-DOB, MTX3, STK3, PDE7A, ECHDC3, TNFRSF4, PPP4R1, SIGLEC5, RPL3, ACSL1, SAMSN1, BPI, ARID3A, PIK3AP1, PELI1, IFIT1, MX1, PREX1, LRRK2, OSBPL8, AKAP7, RPLP0, F2RL1, IL2RB, ACSL4, BIN1, AGTPBP1, SELL, NDEL1, S100A12, PADI4, CEACAM8, CLC, CDA, ADGRE3, RSAD2, DENND11, GZMM, SKAP2, IL1RAP, GZMK, PARP9, ORM1, IFRD1, HMGCR, APAF1, NPL, F5, ACTN1, APBB1IP, LAMP2, HK2, EVL, TNFRSF25, CD19, SKAP1, NDUFS8, CDC25B, DSC2, EEF1G, HERC5, BAZ2B, CD3G, BASP1, GABARAPL2, STX2, GPR18, BNIP3L, EXOC6, CA4, LRP10, SSH2, PIP4P2, RNF149, SLC40A1, PPP3R1, RPL13A, PICALM, ST6GALNAC6, PJA2, GALNT3, PUS1, TXN, SAP30, TLR5, HLA-DQB1, GRAP, TUT7, JAZF1, ECHDC2, MTMR6, PLXDC2, IFIT3, ARG1, FN3KRP, NCF2, LY96, CA1, BCL6, TIMM22, TCEA3, TRIB2, MAP4K1, CD55, SH3BGRL2, LAT2, IL18RAP, GNA13, TLR8, OSCAR, NCR3, BLVRB, JMJD1C, ZNF548, CKAP4, ATP8B2, WSB1, ITPK1, DEFA4, FCAR
Column: Table3.xlsx-CI_sig_diff-Supplementary_Table_3_List_of_differentially_expressed_genes_DEGs_between_CI_and_control_group

Genes (6): ACSL1, GYG1, SLC22A4, TNFSF10, CYP1B1, PDK4
Column: Table5.xlsx-kegg_result_DE-MRGs-Unnamed_6

Paper: PMC13640460
